Paper: PMC9580953
Source: Rummagene, which extracts columns of genes from supplementary tables. Genes are given as human symbols even where the study used another organism, and not in the table's order.

Column: DataSheet1.xlsx-Table_S1-Table_S1_Human_proteins_list_used_to_protein-protein_interaction
Caption: Click here for additional data file
Genes (23): MAPK3, NFKB1, TLR2, TAB3, TIRAP, TAB1, TAB2, MAPK10, NFKBIA, MAPK9, RIPK2, FOS, MYD88, NOD1, NOD2, TLR4, MAPK8, MAPK14, TRAF6, JUN, IRAK1, RELA, IRAK4

Column: DataSheet1.xlsx-Table_S7-Table_S7_Bacteria-Human_proteins_interaction
Caption: Click here for additional data file
Genes (20): TLR4, MAPK10, MAPK8, NFKBIA, TRAF6, IRAK1, MAPK3, NOD2, JUN, TAB2, NFKB1, FOS, TAB1, IRAK4, MAPK14, MAPK9, RELA, NOD1, TAB3, RIPK2
